Paper: PMC3505159
Gene lists read by software from the paper's tables and supplementary files (Rummagene). Names were converted to human gene symbols, whatever the organism studied; row order is not kept.

Column: 1471-2164-13-557-S3.xlsx-Sheet1-Genes
Caption: analysis of genome-wide chromatin marks to find significant differences in MDV-induced responses in line 6**3**  Additional file 3Differential H3K27me3 marks.Genome-wide differential H3K27me3 marks produced by DESeq (FDR < 0.4) and the associated genes. P-values from three contrasts are displayed as follows: 63: 63I vs 63N, 72: 72I vs 72N, 63v72N: 63N vs 72N. 63I: line 63 infected, 63N: line 63 control, 72I: line 72 infected, 72N: line 72 control  Click here for file
Genes (54): RBPMS2, PTPN1, LMX1B, PTGS2, PTPRU, DAZL, USP15, MAP7, MFAP3, SLC41A2, ISL1, SDK1, PARD6B, MBOAT2, WDFY2, LPL, BOK, TXNRD2, GALK2, CDR2, CHAT, ADAM23, NFIB, SERPINI1, STX2, LRP8, PDCD10, NR0B1, ARL5B, EAF2, CDX4, HAPLN1, PLEKHB1, HIBADH, SNX2, TNFRSF1A, ESRP2, MYO6, CLDND1, MAP6, MTTP, YES1, CNGA3, PPP3R1, PRTG, BAZ2B, PTPRG, COPS5, TNIP1, NUDT19, SELENOI, CNGA1, VIPR2, COL14A1

Column: 1471-2164-13-557-S7.xlsx-Sheet1-Genes
Caption: and four technical replicates were performed. The primer sequences are shown in Additional file **7**  Additional file 7Primers used for quantitative PCR validation  Click here for file
Genes (13): CITED2, TLR3, CD4, GAL, BCL6, IGF2BP1, MX1, CTLA4, MMP2, EGR1, GAPDH, HAPLN1, EAF2

Column: 1471-2164-13-557-S4.xlsx-Sheet1-Gene
Caption: and the possible effect of MDV infection, we defined bivalent genes as those having H3K**4**  Additional file 4Putative bivalent genes from colocalization analysis of H3K4me3 and H3K27me3  Click here for file
Genes (73): CD4, NSMF, TRIM65, SLC35G2, MORN5, IL13RA1, REEP6, CFAP36, HYKK, RAB33B, PLEKHF2, RAB3B, TP53I3, PFN2, MACROD2, GFI1, DYDC1, GSTT1, SOX30, PRRG4, CDC25A, PDE8A, GXYLT2, NECAP2, SMAD3, ST6GAL1, SAMD15, RPLP1, ACSBG1, SPP1, RHOB, CITED2, EGR1, BKGD, SLC8B1, WBP1L, PLEKHA8, CYP46A1, ZDHHC18, RAB33A, DHRS11, RAB40B, EEF1AKMT1, UBB, PTGS2, BCL6, TPMT, CCDC125, SNX3, ST3GAL6, KCNMB4, TIRAP, CCDC40, TAF12, GCH1, STK10, ANXA5, LRRC75B, LURAP1, CSTB, BATF, RAP1GAP2, NACC2, TLR3, MIB1, ORAI2, SLMAP, SPTAN1, MYC, CRYL1, BMERB1, PLS1, SIX1
